Paper: PMC11288100
Gene lists read by software from the paper's tables and supplementary files (Rummagene). Names were converted to human gene symbols, whatever the organism studied; row order is not kept.

Column: 12916_2024_3460_MOESM1_ESM.docx-0-Supplementary_Table_2_Stalled_BMs_with_greater_than_20_publications
Genes (8): ALDH1A1, AR, BCL2, CD44, EGFR, PTEN, TOP2A, VEGFA
